Gene lists read by software from the paper's tables and supplementary files (Rummagene). Names were converted to human gene symbols, whatever the organism studied; row order is not kept.

Genes (19): ACTL6B CAMK2B EPB41L4A G3BP1 GPSM2 HDGFL2 IGLON5 MYO18A PFKP PXDN RANBP1 RSF1 SLC24A3 STMN2 SYNE1 SYT7 TRRAP UNC13A UNC13B
Column: 41467_2025_62004_MOESM1_ESM.docx-0-Gene

Paper: PMC12297563
